Paper: PMC6593489
Gene lists read by software from the paper's tables and supplementary files (Rummagene). Names were converted to human gene symbols, whatever the organism studied; row order is not kept.

Column: 12859_2019_Article_2914.nxml--gene
Caption: as similar nodes with high rankings using edge2vec embeddings. Details are shown in Table **5**  Compare node2vec & edge2vec difference on classification tasksCLEC3BHSPA13IGLL1SFPQA1BGHMMRCD44HAPLN1VCANCSTB
Genes (10): NUCB2, CAPS, CIB2, NUCB1, TPT1, PEF1, CALR3, CADPS, CADPS2, FBN3

Column: 12859_2019_Article_2914.nxml--gene_1
Genes (10): CSTB, HSPA13, IGLL1, A1BG, CLEC3B, SFPQ, HAPLN1, VCAN, CD44, HMMR
